Paper: PMC2867791
Gene lists read by software from the paper's tables and supplementary files (Rummagene). Names were converted to human gene symbols, whatever the organism studied; row order is not kept.

Column: 1471-2121-11-25.nxml--Antigen
Caption: inward currents was investigated in primary- and NI-hADSCs with RT-PCR using specific primers (Table **2**)  Sequence of PCR primersLipoprotein lipaseOsteopontinPTH receptorPeriecanCollagen type IIABCG2NestinTuj1MAP2NFLNFMNSEGAP43SNAP25GFAPCNPaseMaxiKKv1.4Kv4.2Kv4.3EAG1EAG2NE-NaSCN5ACACNA1CCACNA1GGAPDH
Genes (6): CD14, PTPRC, ALCAM, ANPEP, CD34, CD44

Column: 1471-2121-11-25.nxml--Gene
Genes (16): CNP, CACNA1G, KCNH5, KCNH1, ABCG2, MAP2, SNAP25, GAP43, ENO2, KCNMA1, CACNA1C, GAPDH, SCN5A, GFAP, NEFL, NEFM
